Paper: PMC10025452 (part 2 of 2)
Source: Rummagene, which extracts columns of genes from supplementary tables. Genes are given as human symbols even where the study used another organism, and not in the table's order.

Column: mmc3.xlsx-TableS2_subcluster_DEGs-gene
Caption: Department of Psychiatry and Human Behavior, University of California Irvine (UCI) as noted in **Table S1**  Table S2. DEGs across cell type subclusters, related to Figure 2DEGs for one subcluster versus all other subclusters of the same cell type. DEGs were found using MAST with age and sex as covariates. Genes must be expressed in at least 10% of the cells in the subcluster. Significant genes are those with an absolute log2(FC) > 0.5 and an adjusted p value < 0.01
Genes (2355): A2M, AAK1, ABCA1, ABCC1, ABCC4, ABCC8, ABCC9, ABCD2, ABHD2, ABHD3, ABI1, ABI3BP, ABLIM1, ABLIM2, ABLIM3, ABR, ABTB3, ACO2, ACOT11, ACSBG1, ACSL1, ACSL3, ACSL6, ACTG1, ACTN1, ACTN2, ACTN4, ACVR1C, ADAM12, ADAM22, ADAM23, ADAM28, ADAMTS12, ADAMTS16, ADAMTS17, ADAMTS18, ADAMTS19, ADAMTS2, ADAMTS20, ADAMTS3, ADAMTS5, ADAMTS6, ADAMTS9, ADAMTSL1, ADAMTSL3, ADAP2, ADARB2, ADCY1, ADCY2, ADCY8, ADD3, ADGRA1, ADGRA3, ADGRB3, ADGRG6, ADGRL2, ADGRL3, ADGRL4, ADGRV1, ADK, ADRA1A, ADRA1B, ADTRP, AFAP1, AFDN, AFF1, AFF2, AFF3, AFMID, AGAP1, AGBL4, AGFG1, AGFG2, AGPAT4, AGT, AHCYL2, AHI1, AHNAK, AHR, AHRR, AIG1, AJAP1, AK4, AK5, AKAP12, AKAP13, AKAP6, AKAP7, AKAP9, ALCAM, ALDH1A1, ALDH1A2, ALDH1L1, ALDH7A1, ALDOC, ALK, ALOX5, ALPK1, AMER2, AMMECR1, AMOTL1, AMPH, ANGPT1, ANGPTL4, ANK1, ANK3, ANKFN1, ANKH, ANKRD11, ANKRD18A, ANKRD28, ANKRD29, ANKRD30B, ANKRD30BL, ANKRD33B, ANKRD36C, ANKRD44, ANKRD55, ANKRD6, ANKS1A, ANKS1B, ANO1, ANO2, ANO3, ANO4, ANO5, ANO6, ANOS1, ANTXR1, ANTXR2, ANXA4, AOAH, AOPEP, AP1S2, AP2A2, APBA2, APBB1IP, APLP1, APOD, APOE, AQP1, AQP4, ARAP2, ARFGEF3, ARGLU1, ARHGAP10, ARHGAP12, ARHGAP15, ARHGAP18, ARHGAP20, ARHGAP21, ARHGAP22, ARHGAP23, ARHGAP24, ARHGAP25, ARHGAP26, ARHGAP28, ARHGAP29, ARHGAP31, ARHGAP32, ARHGAP42, ARHGAP5, ARHGAP6, ARHGEF10L, ARHGEF28, ARHGEF3, ARHGEF4, ARID1B, ARID5B, ARL15, ARL17B, ARL6IP1, ARMC2, ARMC3, ARNT2, ARPC2, ARPP19, ARPP21, ARRDC4, ARSJ, ART3, ASAP1, ASAP2, ASIC2, ASPH, ASTN1, ASTN2, ASXL3, ATF6, ATF7IP2, ATG7, ATL2, ATM, ATP10A, ATP10B, ATP11C, ATP13A3, ATP1A2, ATP1B1, ATP1B2, ATP2B1, ATP2B2, ATP2B4, ATP2C1, ATP2C2, ATP6V1H, ATP8A1, ATP8A2, ATP8B1, ATP8B4, ATP9A, ATRNL1, ATRX, ATXN1, ATXN7L1, AUTS2, AZI2, B3GALT2, B3GAT1, B3GAT2, B3GLCT, B3GNT5, B4GALT6, BAALC, BACE2, BACH2, BAIAP2, BASP1, BAZ1B, BAZ2B, BCAR3, BCKDHB, BCL11A, BCL11B, BCL2, BDNF, BDP1, BHLHE41, BICC1, BICD1, BICDL1, BIN1, BIN2, BLNK, BLTP1, BMAL2, BMERB1, BMP2K, BMP6, BMPER, BMPR1B, BNC2, BOD1L1, BPTF, BRINP1, BRINP2, BRINP3, BTBD3, BTBD8, BTBD9, BTNL9, C10orf90, C11orf58, C11orf87, C14orf132, C1GALT1, C1QA, C1QB, C1QC, C1QL1, C1orf21, C3, C3orf70, C8orf34, CA1, CA10, CA13, CA2, CA3, CA5B, CA8, CAB39, CAB39L, CABLES1, CABP1, CACHD1, CACNA1A, CACNA1B, CACNA1C, CACNA1D, CACNA1E, CACNA2D1, CACNA2D3, CACNB2, CACNB4, CADM1, CADM2, CADPS, CADPS2, CALB2, CALCRL, CALD1, CALM1, CALN1, CAMK1D, CAMK2A, CAMK2D, CAMK2G, CAMK2N1, CAMK4, CAMKMT, CAP2, CAPS2, CAPZB, CARD11, CARMIL1, CASK, CBL, CBLB, CBLN2, CBLN4, CBR1, CCAR1, CCBE1, CCDC14, CCDC144A, CCDC3, CCDC80, CCDC85A, CCDC88A, CCDC91, CCK, CCND2, CCNG2, CCNH, CCNI, CCSER1, CD163, CD163L1, CD36, CD38, CD44, CD47, CD53, CD55, CD63, CD74, CD81, CD83, CD84, CD86, CD99L2, CDC14A, CDC14B, CDC73, CDH10, CDH11, CDH12, CDH13, CDH18, CDH2, CDH20, CDH4, CDH6, CDH7, CDH8, CDH9, CDHR3, CDK14, CDK17, CDK18, CDK19, CDK6, CDK8, CDKL1, CDKL2, CDR2, CDRT4, CDYL, CDYL2, CELF2, CELF4, CEMIP, CEMIP2, CENPC, CEP112, CEP126, CEP290, CEP70, CEP78, CEP85L, CERCAM, CERS4, CERS6, CFAP221, CFAP299, CFAP47, CFAP54, CHCHD3, CHD7, CHKA, CHL1, CHN1, CHODL, CHRDL1, CHRM2, CHRM3, CHRNA7, CHST11, CHST15, CHST8, CHST9, CHSY3, CIITA, CIT, CKB, CLDN10, CLDND1, CLEC16A, CLEC2L, CLEC7A, CLIC4, CLIC5, CLIP2, CLMP, CLSTN2, CLTCL1, CLU, CLVS1, CMIP, CMTM7, CMTM8, CNIH3, CNKSR2, CNP, CNR1, CNTLN, CNTN1, CNTN3, CNTN4, CNTN5, CNTN6, CNTNAP2, CNTNAP3, CNTNAP3B, CNTNAP4, CNTNAP5, COBL, COBLL1, COL11A1, COL12A1, COL14A1, COL15A1, COL19A1, COL21A1, COL22A1, COL23A1, COL24A1, COL25A1, COL26A1, COL4A1, COL4A2, COL4A3, COL5A2, COL5A3, COL8A1, COLEC12, COLGALT2, COLQ, CORO2B, CP, CPAMD8, CPE, CPEB2, CPEB4, CPED1, CPLX1, CPNE4, CPNE5, CPNE8, CPQ, CPSF6, CPVL, CR1, CRADD, CRB1, CREB5, CREG2, CRHR2, CRIM1, CRISPLD1, CRTAC1, CRYAB, CRYM, CSF1R, CSF2RA, CSGALNACT1, CSMD1, CSMD2, CSMD3, CSRP1, CST3, CTBP2, CTDSPL, CTIF, CTNNA2, CTNNA3, CTNNAL1, CTNNB1, CTNNBIP1, CTNND1, CTNND2, CTSB, CTSC, CTTNBP2, CTTNBP2NL, CTXND1, CUX1, CUX2, CX3CR1, CXCL14, CXXC4, CYB5B, CYBB, CYFIP1, CYP4F3, CYTH1, CYTH3, DAAM2, DAB1, DAB2, DACH1, DACH2, DAPK1, DAPK2, DAPL1, DBNDD2, DCAF6, DCAKD, DCC, DCHS2, DCLK1, DCLK2, DCX, DDAH1, DDR2, DDX24, DDX46, DENND1B, DENND3, DEPTOR, DGKB, DGKD, DGKG, DGKH, DGKI, DGKZ, DIAPH2, DIAPH3, DIO2, DIP2A, DIP2B, DIPK2A, DIRAS2, DISC1, DISP1, DIXDC1, DKK2, DKK3, DLC1, DLG1, DLG2, DLGAP1, DLGAP2, DLGAP4, DMD, DMXL2, DNAAF9, DNAH14, DNAH6, DNAH7, DNAI1, DNAJC1, DNAJC6, DNER, DNM3, DOCK1, DOCK10, DOCK11, DOCK2, DOCK4, DOCK8, DOCK9, DOK5, DOK6, DPF3, DPP10, DPP4, DPP6, DPY19L1, DPY19L3, DPYD, DPYSL3, DPYSL5, DSCAM, DSCAML1, DST, DTNA, DTNB, DUSP10, DYNC1H1, DYNC1I1, DYSF, ECE1, EDA, EDIL3, EDNRA, EDNRB, EEF1A1, EEF2K, EEIG2, EEPD1, EFNA5, EFR3A, EFR3B, EGFR, EGLN3, EIF1, EIF5B, ELAVL2, ELAVL4, ELFN1, ELL2, ELMO1, ELMOD1, ELN, EML1, EML4, EML5, EML6, ENC1, ENHO, ENO4, ENOX1, ENOX2, ENPP6, ENTPD1, ENTPD3, ENTREP1, ENTREP2, EPB41, EPB41L2, EPB41L3, EPB41L4A, EPB41L4B, EPHA3, EPHA4, EPHA5, EPHA6, EPHA7, EPHB1, EPHB2, EPN2, EPS8, EPSTI1, ERBB4, ERC1, ERC2, ERG, ERMN, ESR1, ESRRG, ETV1, ETV5, ETV6, EVI2A, EVI5, EXOC4, EXOC6, EXPH5, EXT1, EYA1, EYA2, EYA4, EYS, F13A1, F3, FAM110B, FAM135A, FAM135B, FAM13A, FAM13C, FAM149A, FAM163A, FAM171A1, FAM171B, FAM184A, FAM20A, FAM20C, FAM222A, FAM227A, FAM3C, FAM78B, FAM81A, FANCL, FAP, FAR2, FARP1, FAT1, FAT3, FAT4, FBLN7, FBN1, FBN2, FBXL7, FBXO32, FBXO34, FBXW7, FCGBP, FCHO2, FCHSD2, FEZ2, FGD2, FGD4, FGD5, FGF12, FGF13, FGF14, FGFR1, FGFR1OP2, FGFR2, FHIP1A, FHIT, FHL2, FHOD3, FIGN, FILIP1, FKBP5, FLI1, FLRT2, FLRT3, FLT3, FMN1, FMNL2, FMNL3, FNBP1, FNBP1L, FNDC3B, FNIP2, FOCAD, FOS, FOSL2, FOXN3, FOXO1, FOXP1, FOXP2, FPR3, FRAS1, FREM1, FREM2, FRMD3, FRMD4A, FRMD4B, FRMD5, FRMD6, FRMPD2, FRMPD4, FRY, FRYL, FSHR, FSTL4, FSTL5, FTH1, FTL, FUT8, FUT9, FXYD1, FXYD6, FYB1, FYB2, GAB1, GAB2, GAB3, GABBR2, GABPB2, GABRA1, GABRA2, GABRA3, GABRA4, GABRA5, GABRB1, GABRB2, GABRB3, GABRG1, GABRG2, GABRG3, GAD1, GAD2, GALNT1, GALNT10, GALNT13, GALNT14, GALNT15, GALNT17, GALNT18, GALNT2, GALNT7, GALNTL6, GAN, GAP43, GAPDH, GAREM1, GARNL3, GAS2, GAS2L3, GAS7, GBE1, GCC2, GCNT2, GCNT4, GDA, GEM, GFAP, GFOD1, GFPT2, GFRA1, GHR, GINS3, GJA1, GJB6, GLCCI1, GLDN, GLIS1, GLIS3, GLRA2, GLRA3, GLUL, GNA14, GNAI1, GNAL, GNAO1, GNAQ, GNAS, GNB4, GNG12, GNG2, GNG7, GNPTAB, GOLGA4, GOLGB1, GOLIM4, GPAM, GPATCH2, GPC5, GPC6, GPCPD1, GPD2, GPI, GPM6A, GPM6B, GPNMB, GPR137C, GPR149, GPR158, GPR161, GPR26, GPR37, GPR37L1, GPR63, GPRIN3, GRAMD1B, GRAMD1C, GRAMD2B, GRB14, GRB2, GREB1, GREB1L, GREM2, GRIA1, GRIA2, GRIA3, GRIA4, GRID1, GRID2, GRIK1, GRIK2, GRIK3, GRIK4, GRIN2A, GRIN2B, GRIN3A, GRIP1, GRK3, GRM1, GRM3, GRM4, GRM5, GRM7, GRM8, GSE1, GSG1L, GUCY1A1, GUCY1A2, GULP1, GYG2, HAPLN1, HCK, HCLS1, HCN1, HCRTR2, HDAC4, HDAC9, HECTD2, HECW1, HECW2, HGF, HHAT, HHATL, HHIP, HIF3A, HIP1, HIPK2, HIVEP1, HIVEP2, HIVEP3, HLF, HMBOX1, HMGCS1, HNMT, HNRNPDL, HOMER1, HOMER2, HOPX, HPCAL1, HPSE2, HRH1, HS3ST1, HS3ST2, HS3ST3A1, HS3ST4, HS3ST5, HS6ST2, HS6ST3, HSP90AA1, HSP90AB1, HSPA1A, HSPA5, HSPA8, HSPB1, HSPB8, HSPH1, HTR1E, HTR2A, HTR2C, HTR4, HTR7, HTRA1, HUNK, HYCC1, HYDIN, ICA1, ID2, ID4, IFI16, IFI44L, IFNAR2, IFNGR1, IFNGR2, IGF1, IGF2BP3, IGFBP5, IGSF11, IGSF21, IKZF1, IL12RB2, IL13RA1, IL15, IL17RA, IL18, IL1RAP, IL1RAPL1, IL1RAPL2, IL6ST, ILDR2, INPP4B, INPP5D, INPP5F, INSYN2A, INSYN2B, INTS12, IPCEF1, IPO5, IQCJ-SCHIP1, IQCK, IQGAP1, IQGAP2, IQSEC1, IRAK3, ITGA1, ITGA11, ITGA2, ITGA8, ITGA9, ITGAM, ITGAV, ITGAX, ITGB4, ITGB5, ITGB8, ITGBL1, ITM2B, ITM2C, ITPK1, ITPKB, ITPR1, ITPR2, ITSN1, IWS1, JADE3, JAK1, JAK2, JAKMIP2, JAM2, JARID2, JAZF1, JPH1, JUN, KALRN, KANK1, KANSL1L, KAZN, KBTBD12, KCNAB1, KCNB1, KCNB2, KCNC1, KCNC2, KCND2, KCND3, KCNE4, KCNH1, KCNH5, KCNH7, KCNH8, KCNIP1, KCNIP2, KCNIP4, KCNJ3, KCNJ6, KCNK1, KCNK10, KCNK13, KCNK2, KCNMA1, KCNMB2, KCNMB4, KCNN2, KCNN3, KCNQ1, KCNQ3, KCNQ5, KCNT2, KCTD1, KCTD12, KCTD16, KCTD8, KDM6A, KHDRBS2, KHDRBS3, KIAA0319, KIAA1217, KIAA1549L, KIAA1671, KIAA2012, KIDINS220, KIF13A, KIF16B, KIF21A, KIF26B, KIF5C, KIF6, KIRREL1, KIRREL3, KIT, KITLG, KIZ, KLF12, KLF5, KLHL1, KLHL13, KLHL14, KLHL29, KLHL32, KLHL4, KLHL5, KLHL6, KMO, KNOP1, KREMEN1, KSR2, KYNU, L3MBTL3, L3MBTL4, LAMA1, LAMA2, LAMA3, LAMA4, LAMB1, LAMP2, LAMP5, LANCL1, LAPTM4A, LARGE1, LCORL, LCP2, LDB2, LDHB, LDLR, LDLRAD3, LDLRAD4, LGI1, LGR4, LHFPL2, LHFPL3, LHFPL6, LHX2, LHX6, LIFR, LIMCH1, LIMS1, LIN7A, LINGO2, LIPC, LMBRD1, LMNTD1, LMO3, LMO4, LMO7, LNPEP, LNX1, LPAR1, LPAR6, LPCAT2, LPIN2, LPP, LRATD1, LRCH1, LRFN2, LRFN5, LRIG1, LRMDA, LRP12, LRP1B, LRP2, LRP4, LRP8, LRRC28, LRRC39, LRRC3B, LRRC4C, LRRC63, LRRC7, LRRC8B, LRRC8C, LRRFIP1, LRRFIP2, LRRK1, LRRK2, LRRN1, LRRN2, LRRTM3, LRRTM4, LSAMP, LTBP1, LUC7L, LUC7L3, LUZP1, LUZP2, LY86, LYN, LYPD6, LYPD6B, LYST, LYVE1, MACF1, MACROD2, MAF, MAFB, MAGI1, MAGI2, MAGI3, MAMDC2, MAML2, MAML3, MAMLD1, MAN1A1, MAN1A2, MAN1C1, MANBA, MAOB, MAP1A, MAP1B, MAP2, MAP2K1, MAP3K14, MAP3K20, MAP3K5, MAP7, MAPK10, MAPK4, MAPT, MARCKS, MARCKSL1, MARK1, MAST4, MATN2, MB21D2, MBNL1, MBOAT2, MBP, MCC, MCF2L, MCHR2, MCTP1, MCTP2, MCU, MCUB, MDFIC, MDGA1, MDGA2, MDN1, ME1, MED12L, MED27, MEF2A, MEF2C, MEGF10, MEGF11, MEIS2, MEPE, MERTK, METRN, MGAT4A, MGAT4C, MGAT5, MGAT5B, MGLL, MICAL2, MICOS10, MICU1, MID1, MINDY2, MIPOL1, MIS18BP1, MITF, MKNK1, MKX, MLIP, MLLT3, MMD2, MME, MMP16, MN1, MOB1B, MOB3B, MOBP, MOXD1, MPDZ, MPHOSPH8, MPP7, MPPED1, MRAP2, MRAS, MRC1, MRC2, MREG, MROH7, MRTFB, MS4A4A, MS4A4E, MS4A6A, MS4A7, MSI2, MSR1, MSRA, MSRB3, MT1E, MT2A, MT3, MTCL1, MTHFD1L, MTHFD2L, MTMR7, MTR, MTSS1, MTUS2, MX2, MYCBP2, MYH11, MYH9, MYLIP, MYLK, MYO10, MYO16, MYO1B, MYO1D, MYO1F, MYO5A, MYO5B, MYO5C, MYO6, MYO9B, MYOF, MYRFL, MYRIP, MYT1L, N4BP2L1, NAALAD2, NAALADL2, NACC2, NALCN, NALF1, NAMPT, NAPEPLD, NAV1, NAV2, NAV3, NBEA, NCALD, NCAM2, NCK2, NCKAP1L, NCKAP5, NCOA3, NDNF, NDRG2, NDST3, NDST4, NEBL, NECAB1, NECTIN3, NEDD4, NEDD4L, NEFH, NEFL, NEFM, NEGR1, NEK10, NEK11, NELL1, NELL2, NEMF, NETO1, NETO2, NFASC, NFATC2, NFIA, NFIB, NFIX, NGEF, NGLY1, NHS, NHSL1, NHSL2, NIBAN1, NIN, NIPAL2, NKAIN2, NKAIN3, NKTR, NKX6-2, NLGN1, NLGN4X, NLGN4Y, NLK, NLRP1, NMNAT3, NMT1, NMT2, NMU, NOL4, NOS1, NOS1AP, NOTCH2, NOVA1, NPAS1, NPAS2, NPAS3, NPFFR2, NPNT, NPR3, NPSR1, NPTX1, NPTXR, NPY1R, NR2F2, NR3C1, NR3C2, NR4A2, NR4A3, NRCAM, NREP, NRG1, NRG3, NRIP1, NRIP3, NRP1, NRP2, NRSN1, NRXN1, NRXN3, NSG2, NT5DC1, NTM, NTN4, NTNG1, NTNG2, NTRK2, NTRK3, NWD2, NXPH1, NXPH2, NYAP2, OAF, OCA2, OFD1, OGA, OGFRL1, OLFM1, OLFM2, OLFM3, OLFML2B, OLIG1, OLR1, OPALIN, OPCML, OPHN1, OPN3, OPRD1, OPRM1, OSBPL10, OSBPL11, OSBPL1A, OSBPL3, OSBPL6, OSBPL8, OSBPL9, OSGIN2, OTOF, OTOGL, OTUD7A, OTULINL, OVCH1, OXR1, P2RX7, P2RY12, P3H2, PACRG, PADI2, PAG1, PAK1, PAK3, PAK5, PALD1, PALLD, PAM, PAMR1, PAN3, PAPSS2, PARD3, PARD3B, PARM1, PARP14, PARP8, PARVA, PAWR, PBX1, PBX3, PCBP3, PCDH10, PCDH11X, PCDH11Y, PCDH15, PCDH17, PCDH19, PCDH7, PCDH9, PCED1B, PCLO, PCNX2, PCP4, PCSK2, PCSK5, PCSK6, PDE10A, PDE1A, PDE1C, PDE3A, PDE3B, PDE4B, PDE4D, PDE4DIP, PDE7A, PDE7B, PDE8B, PDE9A, PDGFC, PDGFD, PDGFRA, PDLIM5, PDP1, PDS5B, PDSS1, PDZD2, PDZRN3, PDZRN4, PELI1, PELI2, PEX5L, PFKFB2, PFKFB3, PGBD5, PGM2L1, PGM5, PHACTR1, PHACTR2, PHACTR3, PHC2, PHF14, PHF20L1, PHKB, PHLDB2, PHLPP1, PHYHD1, PHYHIPL, PICALM, PID1, PIK3AP1, PIK3C2A, PIK3R1, PIK3R3, PIK3R5, PIP4K2A, PIP5K1B, PITPNC1, PITPNM2, PKIG, PKNOX2, PKP2, PKP4, PLA2G4A, PLA2G4C, PLAGL1, PLCB1, PLCB4, PLCE1, PLCG2, PLCH1, PLCL1, PLCL2, PLCXD3, PLD1, PLD5, PLEC, PLEKHA1, PLEKHA5, PLEKHA7, PLEKHG1, PLEKHH2, PLOD2, PLP1, PLPP3, PLPP4, PLPPR1, PLS1, PLS3, PLSCR4, PLTP, PLXDC2, PLXNA2, PLXNA4, PLXNC1, PMEPA1, PNISR, PNN, PNPLA7, POLA1, POLR2F, POSTN, POU2F2, POU6F2, PPARG, PPARGC1A, PPFIA1, PPFIA2, PPFIBP1, PPIP5K2, PPM1B, PPM1E, PPM1H, PPM1K, PPM1L, PPP1R12A, PPP1R12B, PPP1R14A, PPP1R14C, PPP1R1C, PPP1R9A, PPP2R2B, PPP3CA, PPP4R4, PRAG1, PRDM1, PRDM11, PRDX1, PRELID2, PREX1, PREX2, PRICKLE1, PRICKLE2, PRKAG2, PRKAR2B, PRKCA, PRKCB, PRKCE, PRKCH, PRKD1, PRKG1, PRKG2, PRLR, PRMT8, PRNP, PROM1, PROS1, PROX1, PRP4K, PRPF38B, PRPSAP1, PRR14L, PRR16, PRRC2C, PRRG1, PRRX1, PRSS12, PRUNE2, PRXL2A, PSAP, PSD3, PSMA1, PTAR1, PTBP3, PTCH1, PTCHD4, PTGDS, PTGER3, PTH2R, PTK2, PTK2B, PTK7, PTMA, PTN, PTPN13, PTPN14, PTPN3, PTPN4, PTPRB, PTPRC, PTPRD, PTPRE, PTPRG, PTPRJ, PTPRK, PTPRM, PTPRN2, PTPRO, PTPRQ, PTPRR, PTPRS, PTPRT, PTPRU, PTPRZ1, PVALB, PXDN, PXYLP1, QKI, QRFPR, QTMAN, R3HDM1, RAB20, RAB27A, RAB27B, RAB31, RAB37, RAB3B, RAB3C, RAB3IP, RAB8B, RALGAPA2, RALGPS2, RALYL, RANBP17, RANBP3L, RAP1A, RAP1GAP2, RAP1GDS1, RAPGEF1, RAPGEF2, RAPGEF4, RAPGEF5, RAPGEF6, RAPH1, RARB, RASA1, RASA2, RASAL2, RASGEF1B, RASGEF1C, RASGRF1, RASGRF2, RASGRP1, RASL12, RASSF3, RASSF8, RBBP6, RBFOX1, RBFOX3, RBM17, RBM20, RBM25, RBM47, RBMS1, RBMS3, RBPJ, RCAN2, RCSD1, REEP3, REL, RELN, REPS1, RERG, RETREG1, RFTN1, RFX2, RFX3, RFX4, RGCC, RGL1, RGMA, RGS1, RGS10, RGS12, RGS17, RGS20, RGS4, RGS5, RGS6, RGS7, RGS8, RGS9, RHBDF2, RHBDL3, RHOBTB1, RHOBTB3, RHOJ, RIMBP2, RIMS1, RIMS2, RIN2, RIN3, RIPK2, RIPOR2, RIT2, RNASE1, RNASET2, RNF130, RNF144A, RNF144B, RNF149, RNF150, RNF152, RNF182, RNF19A, RNF220, RNF43, ROBO1, ROBO2, ROCK2, ROR1, ROR2, RORA, RORB, ROS1, RPE, RPH3A, RPL10, RPL13A, RPL31, RPL37A, RPS6KA2, RPS6KA3, RPS6KA5, RPS6KC1, RRAS2, RREB1, RSPO2, RSPO3, RTN1, RTN3, RTN4, RTN4RL1, RTTN, RUNDC3B, RUNX1, RUNX1T1, RUNX2, RXFP1, RYBP, RYR1, RYR2, RYR3, SACS, SAMD12, SAMD3, SAMD4A, SAMD5, SAMSN1, SASH1, SAT1, SATB1, SATB2, SCAI, SCAPER, SCD, SCD5, SCG2, SCG3, SCIN, SCLT1, SCN1A, SCN3A, SCN3B, SCN7A, SCN9A, SCRG1, SCUBE3, SDC2, SDCBP, SDK1, SDK2, SEC14L1, SEC14L5, SEC24D, SEL1L3, SELENOP, SEMA3A, SEMA3C, SEMA3D, SEMA3E, SEMA5A, SEMA5B, SEMA6A, SEMA6D, SEPTIN11, SEPTIN7, SERINC5, SERPINE2, SERPINI1, SERPINI2, SERTM1, SESN1, SESN3, SESTD1, SETBP1, SEZ6, SEZ6L, SFMBT2, SFRP1, SFXN5, SGCD, SGCG, SGCZ, SGIP1, SGK1, SGMS1, SGPP2, SH3BGRL2, SH3BP5, SH3D19, SH3GL2, SH3GL3, SH3KBP1, SH3PXD2A, SH3PXD2B, SH3RF1, SH3RF2, SH3RF3, SH3TC1, SHANK2, SHB, SHC3, SHISA6, SHISA9, SHROOM3, SHTN1, SIDT1, SIGLEC1, SIK2, SIPA1L1, SIPA1L2, SKAP2, SLA, SLC11A1, SLC12A2, SLC14A1, SLC16A10, SLC16A7, SLC16A9, SLC17A8, SLC1A1, SLC1A2, SLC1A3, SLC20A2, SLC22A10, SLC22A3, SLC24A2, SLC24A3, SLC24A4, SLC25A13, SLC25A48, SLC26A4, SLC27A1, SLC27A6, SLC2A13, SLC2A5, SLC35D4, SLC35F1, SLC35F3, SLC35F4, SLC38A1, SLC38A11, SLC38A2, SLC38A6, SLC39A10, SLC39A11, SLC39A12, SLC41A2, SLC44A5, SLC4A10, SLC4A4, SLC4A7, SLC4A8, SLC5A11, SLC5A8, SLC6A1, SLC6A11, SLC7A11, SLC7A14, SLC7A2, SLC7A8, SLC8A1, SLC8A3, SLC9A2, SLC9A9, SLCO1C1, SLCO2B1, SLCO3A1, SLCO5A1, SLIT1, SLIT2, SLIT3, SLITRK5, SMAD1, SMAD3, SMAD9, SMAP1, SMAP2, SMARCA2, SMOC1, SMURF1, SMURF2, SMYD1, SMYD2, SMYD3, SNAP25, SNCA, SNCAIP, SND1, SNED1, SNRPN, SNTB1, SNTB2, SNTG1, SNTG2, SNX25, SNX29, SOBP, SOCS6, SON, SORBS1, SORBS2, SORCS1, SORCS2, SORCS3, SORL1, SORT1, SOX13, SOX5, SOX6, SOX9, SP100, SPAG16, SPARCL1, SPATA13, SPATA6, SPATS2L, SPECC1, SPEF2, SPHKAP, SPIDR, SPNS2, SPOCK1, SPOCK3, SPON1, SPP1, SPRED1, SPRED2, SPTAN1, SPTLC2, SRGAP1, SRGAP2, SRGAP2B, SRGAP2C, SRGAP3, SRGN, SRPK1, SRPX, SRRM1, SRRM2, SRRM4, SSBP2, SSH2, SST, SSTR2, SSX2IP, ST18, ST3GAL1, ST3GAL6, ST6GAL1, ST6GAL2, ST6GALNAC3, ST6GALNAC5, ST8SIA1, ST8SIA3, ST8SIA4, ST8SIA5, STAB1, STAG1, STAMBPL1, STARD13, STARD9, STAT4, STIM1, STK17B, STK32B, STK38L, STK39, STMN2, STOX2, STPG2, STRBP, STS, STT3B, STXBP5, STXBP5L, STXBP6, SULF1, SULF2, SUPT3H, SUSD1, SUSD6, SV2C, SVEP1, SVIL, SWAP70, SYBU, SYK, SYN2, SYN3, SYNDIG1, SYNE1, SYNJ2, SYNM, SYNPO2, SYNPR, SYT1, SYT10, SYT13, SYT14, SYT17, SYT2, SYT9, SYTL2, SYTL4, SYTL5, TAB2, TAC1, TAC3, TACR1, TAFA1, TAFA2, TAFA4, TAFA5, TANC1, TANC2, TARBP1, TASP1, TBC1D1, TBC1D12, TBC1D14, TBC1D22A, TBC1D32, TBC1D4, TBC1D5, TBL1X, TBXAS1, TCERG1L, TCF12, TCF4, TCF7L1, TDO2, TDRD3, TEAD1, TENM1, TENM2, TENM3, TENM4, TESC, TESK2, TESPA1, TET2, TET3, TEX15, TEX2, TFDP2, TFEC, TGFB2, TGFBI, TGFBR1, TGFBR2, THEMIS, THRB, THSD7A, THSD7B, TIAM1, TIAM2, TIMP2, TIPE3, TJP2, TLE1, TLK1, TLL1, TLN2, TLR2, TMBIM6, TMCC3, TMEFF2, TMEM108, TMEM117, TMEM131L, TMEM132B, TMEM132C, TMEM132D, TMEM144, TMEM150C, TMEM156, TMEM163, TMEM164, TMEM178A, TMEM178B, TMEM196, TMEM200A, TMEM232, TMEM244, TMEM255A, TMEM47, TMEM64, TMEM65, TMOD1, TMSB10, TMSB4X, TMT1A, TMTC1, TMTC2, TNC, TNFRSF19, TNFRSF1B, TNIK, TNKS, TNR, TNRC6A, TOX, TOX2, TOX3, TP53BP2, TPD52, TPD52L1, TPRG1, TPST1, TRABD2A, TRAF3, TRDMT1, TRERF1, TRHDE, TRIM36, TRIM54, TRIM9, TRIP11, TRMT9B, TRPC3, TRPC4, TRPC5, TRPC6, TRPM2, TRPM3, TRPS1, TSC22D4, TSHZ2, TSHZ3, TSPAN14, TSPAN5, TSPAN7, TSPAN9, TTC28, TTC39B, TTC39C, TTC6, TTLL11, TTLL7, TTN, TTYH1, TUBA1A, TUBB2B, TUSC3, TUT4, TVP23C, TXK, TXNIP, UACA, UBAC2, UBASH3B, UBC, UBE2E2, UBE2E3, UBE3D, UGP2, UNC13B, UNC13C, UNC5B, UNC5D, UNC80, UPF3B, UPP2, USH1C, USP15, USP25, USP3, USP31, USP33, USP43, USP6NL, UST, UTRN, UVRAG, VAT1L, VAV1, VAV2, VAV3, VCAN, VIM, VIP, VIPR2, VOPP1, VPS13D, VPS35L, VPS41, VRK1, VRK2, VSIG4, VSNL1, VSTM2B, VWA3A, VWA5A, VWC2, VWC2L, VWCE, VWDE, WASF1, WASF3, WDFY4, WDR11, WDR17, WDR45, WDR49, WIF1, WIPF3, WLS, WNK2, WSB1, WSCD2, WWC1, WWC2, WWOX, WWP1, WWTR1, XKR4, XKR6, XYLT1, YWHAH, ZBBX, ZBTB16, ZBTB20, ZBTB7C, ZC3H12C, ZDHHC14, ZDHHC20, ZEB1, ZEB2, ZFAND5, ZFC3H1, ZFHX3, ZFP36L1, ZFPM2, ZFYVE16, ZMAT4, ZMYND8, ZNF124, ZNF273, ZNF292, ZNF365, ZNF385B, ZNF385D, ZNF462, ZNF536, ZNF608, ZNF609, ZNF704, ZNF710, ZNF718, ZNF804A, ZNF804B, ZNF827, ZNF846, ZNF98, ZNRF2, ZSWIM6
